Paper: PMC11095234
Gene lists read by software from the paper's tables and supplementary files (Rummagene). Names were converted to human gene symbols, whatever the organism studied; row order is not kept.

Column: ADVS-11-2307136-s001.pdf-6-DA
Genes (9): ATP1B1, CELF4, HSP90AA1, LMO3, MMP3, NEGR1, NSG2, RTN4, SCG2

Column: ADVS-11-2307136-s001.pdf-6-Dopami
Genes (9): ACKR2, MLLT11, NREP, PTMA, SOX11, SOX4, STMN2, TMSB10, TUBA4A

Column: ADVS-11-2307136-s001.pdf-6-Ependym
Genes (9): CA4, CDO1, MGST1, PABIR2, PLS3, PRTG, RSPO2, WLS, WNT2B

Column: ADVS-11-2307136-s001.pdf-6-GABAer
Genes (8): CCM2, FZD3, MRPL47, PIGK, PNRC1, RAB8A, RHBDD2, ZDHHC5

Column: ADVS-11-2307136-s001.pdf-6-Glutaminer
Genes (9): MT-ATP6, MT-CO3, MT-CYB, MT-ND2, MT-ND3, MT-ND4, MT-ND5, NEFL, NEFM

Column: ADVS-11-2307136-s001.pdf-6-Neural
Genes (9): CDKN1A, FTH1, FTL, RPL13A, RPL15, RPL21, RPS27, RPS5, VIM

Column: ADVS-11-2307136-s001.pdf-6-Radial_glia
Genes (7): CLU, DBI, HES1, HSPB1, MDK, PTN, VIM

Column: ADVS-11-2307136-s001.pdf-11-Glutam
Genes (8): GAP43, MAP1B, NEFL, SCG2, STMN1, STMN2, STMN4, TCF7L2

Column: ADVS-11-2307136-s001.pdf-11-Dopami
Genes (9): MLLT11, NOVA1, NREP, NSG2, PTMA, RTN1, STMN2, TMSB10, TUBA1A

Column: ADVS-11-2307136-s001.pdf-11-Neural
Genes (9): EEF1A1, RPL13, RPL18, RPL37, RPL7, RPLP0, RPS19, RPS27, UBQLN4

Column: ADVS-11-2307136-s001.pdf-11-Tanyc
Genes (7): CLU, CYRIB, GPM6A, NTRK2, PSAT1, PTN, SPARC

Column: ADVS-11-2307136-s001.pdf-11-Fibrob
Genes (6): DCN, LUM, RPL13, RPL31, RPL37, RPS18

Column: ADVS-11-2307136-s001.pdf-11-Epend
Genes (8): B2M, CLU, CYRIB, MGST1, PLTP, RPS27, SERF2, SPARC

Column: ADVS-11-2307136-s001.pdf-11-Astroc
Genes (8): CLU, CYRIB, GPM6A, NTRK2, PRB3, PTN, SPARC, TTYH1

Column: ADVS-11-2307136-s001.pdf-19-Epend
Genes (8): B2M, CLU, CRYAB, GSTP1, NPC2, SERF2, SPAAR, SPARC
